Paper: PMC11245037
Source: Rummagene, which extracts columns of genes from supplementary tables. Genes are given as human symbols even where the study used another organism, and not in the table's order.

Column: nihpp-2024.07.02.601767v1.nxml--Target
Genes (11): AUP1, HIP1R, ILF3, MCRIP2, MTA1, OGFR, SF3A1, SF3A3, SF3B2, SF3B4, TIMELESS

Column: NIHPP2024.07.02.601767v1-supplement-1.pdf-74-PCBP1
Genes (5): PCBP1, PCBP2, PHF6, POLR2G, PPIG
